Source: Rummagene, which extracts columns of genes from supplementary tables. Genes are given as human symbols even where the study used another organism, and not in the table's order.

Genes (300): EGF, TTN, MGLL, PRKCE, TUBA4A, ITIH3, PTPN1, CD63, APOH, PIK3CG, GNB4, WDR1, GNGT2, TRPC3, PIK3R1, F2RL3, F8, DGKK, RHOB, SRF, DGKD, FN1, DGKZ, LAMP2, GNB2, SERPINF2, FAM3C, ARRB2, ALOX12, GTPBP2, PIK3R6, ITPR2, HABP4, IGF1, TAGLN2, PDGFRA, DGKG, NHLRC2, MAGED2, PF4, VEGFD, GNB5, PDGFB, TRPC7, PRKCD, PIK3CB, ITGB3, ALDOA, SRC, ACTN2, LCK, PTGS1, PSAP, ITPR3, MPIG6B, SERPINE1, DGKE, STAT5A, F2, ITGA2B, SOD1, THPO, PLCB1, GNG3, PHACTR2, GP9, ABCC4, MAPK1, PDGFA, GNA11, SERPINA1, TGFB2, F11R, CLEC3B, THBD, OLA1, APOOL, GNAI2, STX4, SYK, SCCPDH, GNA13, GNB3, RASA1, TBXA2R, A1BG, ORM1, PRKCZ, CFD, GNG5, HSPA5, ECM1, TF, GNA12, VCL, ELK1, RAPGEF3, ENDOD1, LGALS3BP, LY6G6F, LYN, RHOG, STXBP2, CEACAM1, BLK, TGFB1, CELA2A, GNG4, AHSG, VEGFC, VAV1, SERPINA3, QSOX1, DGKI, FERMT3, MAPK14, SYTL4, CDC42, RAPGEF4, VEGFB, NOS3, HRAS, VAV3, FCER1G, CFL1, PIK3R3, VTI1B, PRKCB, APLP2, PRKCG, MAPK8, CTSW, APP, CYRIB, F2RL2, SHC1, GNAI3, ITPR1, PECAM1, GNG12, DGKB, GP6, PDPK1, JUN, AKT1, GNG2, ITGB1, TXK, BRPF3, SELENOP, TGFB3, AAMP, SCG3, F5, APOE, CSNK2A1, CAP1, DMTN, PTPN11, PPBP, IGF2, A2M, CD36, FYN, DGKQ, ABHD12, PRKCH, GNAQ, GNA15, TBXAS1, PTK2, VEGFA, VAV2, FGB, TLN1, PLG, ISLR, TMSB4X, CRK, LAT, CLU, LHFPL2, MAPK3, ALB, HGF, SPP2, STXBP3, TOR4A, GAS6, GNAI1, GP1BB, ITIH4, HRG, GNB1, PLA2G4A, GP5, ADRA2A, CLEC1B, ABHD6, KNG1, TMX3, DAGLA, MMRN1, CYB5R1, PRKG1, PPIA, GNA14, CSK, FGA, F13A1, PIK3CA, CALU, P2RY12, STAT3, MAP2K1, PLCG2, GNG10, COL1A1, TLR4, ADAMTS18, STAT1, DGKA, LCP2, CD109, SERPINA4, FLNA, PCDH7, APBB1IP, C1QTNF1, RHOA, PTPN6, ADRA2C, DAGLB, PRKCA, GNG13, PLCG1, PCYOX1L, CD9, RARRES2, MAP3K1, CHID1, VWF, F2R, SPARC, YWHAZ, RAB27B, GNAT3, ANXA5, SERPINE2, ACTN1, RASGRP2, SH2B3, APOA1, PIK3R2, TEX264, BCAR1, PRKCQ, TIMP3, CDC37L1, GNG11, RAF1, TRPC6, GNGT1, PLEK, FGG, GRB2, DGKH, TEC, GNG7, TIMP1, CALM1, FOS, JAK1, THBS1, RAP1A, SOS1, PFN1, MANF, UBASH3B, RAC2, ARRB1, LEFTY2, GNG8, RAP1B, ADRA2B, PDPN, ACTN4, RASGRP1, GP1BA, ORM2, COL1A2, MPL, SERPING1, SELP, PROS1, PIK3R5, MAP2K4, P2RY1, RAC1, SRGN
Column: 13018_2024_5089_MOESM1_ESM.xlsx-Supplement_table1-Supplement_table1_300_Platelet-related_gene_list

Paper: PMC11437659
